Paper: PMC10661600
Source: Rummagene, which extracts columns of genes from supplementary tables. Genes are given as human symbols even where the study used another organism, and not in the table's order.

Column: mmc2.xlsx-Feuil1-Genes
Genes (2174): ALDH9A1 STAT1 GRSF1 PYGL MYO1C FTSJ3 NCAPG UPF1 ME2 SHMT2 ANXA1 NUP58 CFL2 CAVIN3 FASTKD2 DDX21 DHCR7 RDH11 GOLPH3 YWHAQ GMPS HSPA9 CD2AP PRAF2 CD55 CD58 PLRG1 CTSD WARS1 UBE2A EEF1G SNRNP200 C12orf57 PSMA2 GNAI2 GOLIM4 FLOT2 RPL10 PDAP1 FARSB UGGT1 C19orf53 SPR HGS WASHC5 SRSF5 MCTS1 TIAL1 NDRG3 FKBP1A ATL3 SMARCB1 SMU1 PWP2 UNC13D PSMD8 DDX52 WDR1 PRKCSH IMP3 DDRGK1 GPS1 S100A13 SMC3 APMAP ABHD10 RPA3 RAC2 DST LYPLA1 CTNND1 EWSR1 CYB5A NDUFA13 UGP2 METAP1 DHFR BCLAF1 IDI1 VCL ADRM1 SH3GLB1 PML SORT1 RNPEP PPP1R7 POGLUT3 HSPA5 APOL2 ASS1 RPS13 SNRPA1 LRRC59 VPS35 CBFB RO60 BANF1 HADHA NPLOC4 TUBG1 SFPQ ENO1 LDHB CALD1 HSD17B12 VAPA NPC2 CSTF2 BLVRA HAT1 EEA1 NAE1 AAR2 COPB2 DDX18 NARS1 SEC11A MRPL41 TMED5 U2SURP MRPL28 KARS1 MTHFD1L PRPS1 PRPS2 CCT3 ABHD14B GALE PCNP HCFC1 ATP13A1 ARFGAP3 HUWE1 TOMM7 TARDBP CPOX H1-4 PTGR1 RECQL GFUS ZNF331 KRT7 HBA1 SUCLG1 SAR1A GNPDA1 UBE2Z TMEM33 TMED7 UCK2 CLPTM1L MRPL38 SAE1 POLR2E S100A10 BCAR1 NDUFAF2 G3BP2 MCCC2 MCMBP PFN2 ZRANB2 DDX17 BZW1 CCT8 RPS4X DNAAF5 PSMB7 H4C1 PUS1 GET3 IDH3G TSR2 PPP1CA SCP2 COPS8 PDCD5 RPS27 PDS5A MAT2A HEBP1 SMARCA4 PSMA4 VAT1 PRDM4 SMN1 PEBP1 TSN VIM NUP155 SFXN1 FDFT1 RSL1D1 AFG3L2 CDV3 GLRX3 SEPTIN11 HCCS ANXA7 RANBP6 DDB1 NHERF1 PSMA1 DDX1 SRP72 GNPNAT1 SLC25A24 ACADVL PICALM TPP2 P4HA2 THUMPD1 FXR2 TOMM70 ARPC3 THBS1 RPSA NUP62 LARP1 POLDIP2 LRPPRC TCERG1 MVD ATOX1 SUMF2 YARS1 BUB3 ERLIN1 SNRPD2 LMNA DNM1L NTPCR VPS26A SFN BASP1 OSTC SEPHS1 RTCB PSME3IP1 XRCC6 CUTA SMS HSD17B11 TOMM40 ZC3H15 SYAP1 ENOPH1 FAM171A2 PAICS CD9 SNU13 CLPX SLC3A2 KRR1 RPL9 MIF CD44 ACTA1 MVP ARL1 PSAT1 AKR1C1 HACL2 POLE3 DPY30 DDX3X TYMS PSMG2 SLC2A1 CDIPT PITPNB TAF15 SF3A3 SON SUCLG2 LMAN1 CD151 CNDP2 SFXN3 CSTB TFAM NUP153 GSPT1 LSM2 PRPSAP2 CCT6A TYMP PSIP1 PPP3CA HINT1 YWHAZ COPZ1 GARS1 HPRT1 PFKL SARNP RPL10A GANAB FIS1 DYNC1LI2 PIH1D1 LSM7 UROD HMGB1 CASP3 ERO1A ATXN10 HNRNPK RPL34 RNF126 HSP90AA1 MTA2 ATP2A2 VDAC2 CAST RPE EHD2 CBR1 UGDH PARVA SREK1 COPG2 TMED2 NONO PDHA1 EHD1 VBP1 HSPA8 KLC1 POFUT1 PPIH WDR5 PCBP1 PXN CBX1 TBR1 PTBP1 BAIAP2 USO1 TMEM109 BKGD FAF2 CD81 UBE2V2 COX17 HMGA1 FH GEMIN4 NDUFB10 LBR PSMD7 MAPK1 LAS1L TPP1 SH3KBP1 TMEM97 PLS3 EIF3F GADD45GIP1 CYB5R1 ALDH18A1 DPP3 BCCIP FASTKD4 FKBP10 ACAT1 TMCO1 OCIAD2 CNBP ZNRD2 PSMD3 CPNE3 RPS15 EIF3J TAX1BP3 GORASP2 PVR PTPN1 CNIH4 DAB2 UBA6 SOAT1 TPR TSEN34 NPEPPS PHB2 RPN2 CISD1 TXNL1 RPS26 RPRD1B SRSF3 SNX6 SF1 PFKP DHX9 QARS1 AKR1A1 RPL7A TMA7 COPS9 RHOA PSMD6 API5 ADI1 LIG1 NENF PAFAH1B3 HYOU1 VPS4B GIGYF2 ATP5MF DNAJA1 USP7 TMX1 LANCL1 EIF4E SCLY HSPH1 BTF3 RPL7 TNFAIP2 SMC2 RBM25 ME1 FKBP5 LAMTOR1 COPS6 TIGAR TSPO HSPB1 SLC75A1 PRPF4 RPS25 SCARB1 RPL23A LSM6 CERS2 PRPF19 RAB5A APEH ACTN1 TM9SF3 SEC62 SRRM1 AXL RRS1 H3C15 MARS2 HSPA1L ACAA2 CMPK1 PGLS HNRNPL TSLIG3B COX5B NAXE RRP9 SRSF2 SND1 TBCE CCNH ERH DNAJA4 PTDSS1 RPL6 YWHAB FERMT3 GSDME LARP4B YWHAE TNPO1 SET SLC39A14 MFF CCN1 PPIB ZMPSTE24 HNRNPAB GSR RPL28 STUB1 MAT2B NQO1 PFDN2 ARL2 NUBP2 RTN3 DNAJB11 TUBB6 CCDC124 CAD NRAS NUP133 IER3IP1 AP2M1 RHOC OPA1 NNT WDR77 ARCN1 PSMB2 TELO2 ACADM IFIT1 ARL3 MRPS6 TPI1 FKBP3 PARK7 TARS1 PRNP GPATCH4 RPL15 SENP3 CAPZB RALY CSNK2A1 CORO1C WBP11 NUDT5 DNAJA3 UBA1 UBE2N MLLT11 GCN1 COPS3 EIF2A VKORC1L1 TMOD3 SAFB SRSF10 M6PR AIMP2 PUF60 COPE DTYMK CRNKL1 RBM3 JPT2 TOMM22 RPL22 RPA1 MTREX PDLIM7 AASDHPPT SH3BGRL DNM2 SOD1 PGM2 LAMP1 RBM12 AP3D1 GCSH GNB2 CASP8 PSMC4 KIF11 G3BP1 ECPAS SYNCRIP CHCHD2 SF3B1 NDUFV2 RPL5 S100A16 GAPDH TMSB10 AP3B1 LUC7L3 WTAP BID HSPB8 PPIF NUP85 UTP14A PGM3 ALDH7A1 PARD3 PIN4 CDK6 TOP1 SRP19 DCTN1 IMPDH2 RFC4 HNRNPD SNAP23 ATP5ME RAC1 MRPS17 LAP3 PSMB4 SERBP1 IARS2 P4HB PRKDC RPS11 PNPLA6 PURA EBNA1BP2 LPCAT1 NAGK PSMD4 DCTPP1 ECI2 PLEKHA5 TEX10 RTN1 BRIX1 SDSL PSME1 CTSA PGRMC2 PHGDH RPL35A PEA15 ARHGDIB CTSZ RPS2 SLC17A8 UQCRC2 UTRN UQCRFS1 AP1M1 IPO9 KCNAB2 TRAP1 GOT2 RAD50 RPA2 BOLA2 SART1 PC RUVBL2 CETN2 RRAS VAPB HSPE1 HEBP2 TJP2 ACBD3 LSM3 DNAJC3 TST PSMA5 PHB1 NSUN2 HIBADH COPS4 DDX39A PRSS1 ZNF207 VTA1 HSPD1 SPTBN1 PPP2R2A SSBP1 AATF EIF2S3 HLA-C VPS4A CAPZA2 CHMP7 HARS1 KDM1A RPS24 CHTOP USP14 UBE2L3 ZFR AK6 ESYT1 PSMB6 CRK PPT1 ACIN1 GID8 RPL19 DNMT1 DNPH1 TAGLN2 PRKAR2A UBLCP1 ATP5F1C LUC7L2 SEC61A1 MRPS23 PRPF3 COX6C ANPEP RRM1 TPM3 RPL38 IK GNB1 MAOA PSMD1 SLC25A4 SP100 UFD1 AP3S1 FADS2 TMX2 FARSA PFDN1 CAPNS1 NUDC SRI EGFR RBMX HNRNPH2 DIMT1 HP1BP3 RPL4 GPRC5A DARS1 RPL13A UCHL5 MRRF DECR1 EIF3G APEX1 SRP14 RNASE10 EIF2B2 IL18 CFDP1 SLC7A5 NUTF2 CAPN1 HSP90B1 TTC38 CSRP1 GET4 NDUFS2 RAP1B PNN MAGT1 PUM3 IKBKG BAZ1B ANO8 RAB3D PTPA VDAC1 PPP2R5D SNTB2 TMEM205 HNRNPC ANXA11 CYP51A1 NAMPT HMOX1 RPS29 ATAD3B PPWD1 GSTP1 TJP1 FASN IDE NT5DC1 MPC1 GNL3 HYPK EIF4A3 FLNB PSMD9 EIF5 PBK P4HA1 POP1 RUFY1 DNPEP SEC22B KCMF1 UQCRH DYNLL2 PABPC1 SLC25A6 RACK1 NOP56 DNAJA2 ABRACL UBE2T FABP5 ATP5MG AKR7A2 MRPS28 SEC23B ITGB1 CWC27 UBA2 RIC8A AHCY COPA BZW2 U2AF2 GTPBP4 ABCF1 GAR1 MAGEA10 AKR1C3 HLA-B SERPINH1 FERMT2 PRDX5 IMMT CSNK2A2 SAMM50 SEPTIN9 ACOT13 SDHB KCTD14 SAR1B SNRPF BCL2L1 NUP107 PDHX ACLY NDUFA10 RAB18 RPL18A COLGALT1 ANXA6 ACO1 ZYX PLP2 PPAT PIR SRP54 LTF COPB1 HNRNPH1 MAP2K4 WDR12 GNAI3 UBR4 CLIC1 NRDC STX7 ACTL6A PTMS APOO RPS21 RBBP7 ERGIC1 ITGB4 RUFY3 PDCD6 ADSL RPL29 ANP32B RAB35 GOLT1B MYO6 EIF3E LAMP2 HDAC2 AIMP1 NPC1 EIF4H DDX24 COX20 EEF1B2 CRKL NFKB1 DIAPH1 ADK GBF1 LARP4 CELF1 RBM42 GNG12 SCD CNN2 PDIA4 CDC73 RPS12 TRMT112 RRP1 TPD52 EIF3B PREB NCAPD2 SLC25A1 AP2B1 KIF5B CSE1L RPS7 ACSL4 NOLC1 CYCS NUCLEOLIN PLOD1 ANXA2 TFRC MAP1B JUN PPP2CA RTN4 PRDX1 PBDC1 NACA TIMCC HEATR1 BAG6 SF3B5 TXNRD1 COXFA4 IGF2BP2 PRPF39 SUGT1 MCM6 KIF4A UBQLN1 THRAP3 TCP1 PMPCA YBX1 PDCD4 PREP PDCD6IP ELOC CALU ACSL1 COPG1 PFDN5 ECH1 PYCR2 ATP6V1H NIBAN2 HDGFL2 PACSIN2 GART NDUFS3 RPS10 RAE1 HNRNPA2B1 AHCYL1 CAP2 TMA16 CIAPIN1 TALDO1 P3H1 ATXN2L RPL13 CHP1 SYPL1 KRT1 ZW10 EIF2S1 SSR3 IDH1 AHNAK RPL27 MRPL37 GRWD1 SRPRB UHRF1 GLS SNRPC GLUD1 PGAM1 ARPC1A GMPPB BYSL SQSTM1 SBDS PATL1 PRP4K WBP2 AP2A1 PAFAH1B2 ARHGEF2 EEF1A2 CYFIP1 FTO COX7A2 SMARCA5 CPSF7 DYNC1I2 CCT5 PNP CALR PGAM5 SSB EFTUD2 MAGEB2 KPNA6 MCM5 ILF2 POLR1C SLC25A13 P3H2 TOMM20 GEMIN5 ETFA PSMC5 CS RDX MYH10 RAB14 TPM2 MMS19 COPS2 ARPC1B NAA10 GRB2 NELFB RAB7A RNH1 CUL4B NIT2 MAVS NOL6 YBX3 GOSR2 RAD23B CNPY2 UBA3 HNRNPH3 MTX1 HPCAL1 ARL6IP1 CYRIB TUBB4B PSME2 HSPA13 TRIO SF3B4 LGALS3 RAB1B DDX47 ALB HSP90AB1 EIF2B3 TKT RPS8 ANP32A SEC13 MRPL19 SLC1A5 SMC1A TP53 SEPTIN7 DERA FMNL1 SF3B3 ATP5F1D LSM8 SRPRA RPS3A USP5 TCEA1 TXNDC9 FUBP1 SLC25A22 MTHFD1 DCPS SCOC LONP1 TBL2 THOP1 AGK LUC7L PCK2 CBR3 NRF1 MRPS7 TXNDC5 CAMK2D STMN1 RCN1 TUBA4A PRMT1 RBM8A SRXN1 MSH6 GRPEL1 PARP1 MANF AFDN LIMA1 ELOB C11orf98 RRBP1 HNRNPA1 NAPA PPP2CB PDLIM1 ATP5PF HADHB NCEH1 AK1 SSR1 HNRNPR CDA GDI2 DNAJC9 MYCBP TECR DHX36 GSTZ1 RBM17 SPCS1 RAB5C DYNLT1 RMDN1 BIN1 UBE2C TOP2B GPD2 CSNK2B ITGA3 STAU1 LMAN2 SAP18 MRPS9 ATG3 RABGGTA DDX20 RPL31 HNRNPF MCM4 RPL32 HSDL2 CRTAP DYNC1LI1 MAPK14 IPO4 SGTB GTF2F2 FLNA SNRPA PRPF40A DNAJB1 TMEM123 PPA1 GSTM5 MEA1 RPS18 PLAA RGS10 ANXA3 NAP1L1 DDX54 EIF2B4 PALLD GBE1 DDX27 CDC42 PSMA3 NPM3 TUBA1B GLB1 LRRC47 MOGS NUCKS1 SNW1 PGRMC1 ARPC2 LTA4H SPCS3 TDO2 PCMT1 ADGRE5 SMCHD1 NAA15 MRPL43 CKAP4 UBE2M C1QBP LGALS3BP PLIN3 PIGU CAPZA1 TRAPPC3 LIMS1 AIFM1 FUS FNTA SAFB2 RUVBL1 TM9SF4 MDH2 AP1B1 OSBP DIABLO ATP6V1A PACSIN3 SUB1 TMEM43 RAB32 PTCD3 PDIA3 TIMM13 PAPSS2 CORO1B GALNT2 RCN3 COX6B1 HMGB2 ALDH3A2 RPN1 SEC61B XPNPEP1 QKI CACYBP VASP ATP1A1 MSI2 POLR2L KPNA3 SNRPE ZNF622 ZC3HAV1 YLPM1 KRT17 PRDX6 HNRNPUL1 TPM4 ALYREF ACOT7 ALDH16A1 ILK ACOT9 GTPBP1 ATP5F1B TOR1AIP1 PLPBP TRMT10C DDX56 GMPPA BRCC3 DHX15 NOP2 CLPTM1 EIF3C MRPL12 HMOX2 ELAVL1 DDX6 UMPS REEP6 DDT CANX ACAA1 MLEC ACTBL2 NUP93 EIF2S2 VMA21 DCTN2 UBE2I CHCHD3 ELOVL1 MTHFD2 NDUFAB1 KIF2C PAPSS1 MATR3 SRRM2 ADORA2B EEF1D ECHDC1 DBNL GNS CHORDC1 CYC1 PSMD13 NIBAN1 IFI16 EDC4 MT-CO2 EEF1E1 RANGAP1 ATP1B1 EFHD2 EZR CBX3 CLUH NAT10 PGK1 MACROH2A1 LSM12 SUPT4H1 NUP205 MFAP1 CIRBP NCLN PIN1 YAP1 BCAP31 SCCPDH BROX ISG15 ATP6V1E1 TMED9 RPL12 MYADM RETREG3 TMED10 TM9SF2 MGST1 UBE2V1 MAGEC1 RPS6 DUSP3 PYCR1 FKBP8 RAD21 CAPRIN1 RSU1 HSPA4 PRKAR1A CDC5L PFAS ADH5 H1-2 UBAP2L MRPL23 SRRT CCT2 DNTTIP2 GSTO1 DPYSL2 CAVIN2 DSTN CAV1 NCKAP1 NUP88 EML4 LYAR COX4I1 MRTO4 USP11 RPL21 USP39 PRDX3 SGPP1 EEF2 PSMC2 RAP1GDS1 RAB8A RPS14 AK2 MCM3 CD109 ATP1B3 HDHD5 FAM91A1 CISD2 SEC23A PSMC3 GNE PSMC6 JPT1 DUT UQCRB ACACA BAX PCNA ALDOA SCFD1 IDH3A AACS STRBP NTMT1 GGH RPL14 SYNE2 RIF1 MRGBP PSPC1 NUDT21 MTDH MCAM HNRNPUL2 CHMP3 PPME1 AAMP NDUFS8 EIF4A1 MYDGF TCOF1 VCP ABCE1 LGMN NDUFA9 PPP5C CKAP5 UTP4 RAB3GAP1 STT3A RFC5 GSN FXR1 NEDD8 RANBP3 CNOT1 BSG RTRAF MARCKS CARM1 SF3B6 MYOF UFL1 RPL24 IFIT3 ECI1 SDHA ARHGDIA SURF4 AK3 MSH2 LZIC ATL2 DDX50 SNX5 TPD52L2 CACNG6 MRPS18C PPIA ARL6IP5 PYGB MSN CARHSP1 ZC3H14 PSMB5 PFDN6 LETM1 LRRFIP1 ACAD9 VDAC3 RPS23 UTP15 MRPS34 S100A6 LSM1 ANXA5 EPHA2 NIPSNAP1 H2AC6 UCHL3 DAD1 PQBP1 NSA2 BUD31 NDUFS1 H1-0 COTL1 GSTK1 STK10 LSM4 PGM1 RPL3 NAP1L4 PALM2AKAP2 GRN EMC1 CNP PHF5A MCM2 CLTB PKM RAB1A PGD NMT1 RPS27L GNA13 RHEB PRRC1 CPSF6 ARFGAP2 RPLP2 RAB8B CHMP5 BLVRB AHSA1 RPS17 MRPS27 EXOSC5 SRP68 NIF3L1 BCAS2 SNRPD1 RPS5 HK2 PFKM PABPN1 EIF4EBP1 NFU1 FAM114A1 CAND1 CAPN2 HSD17B10 MAP2K1 MPDU1 RPS3 TMEM74B CAP1 UBE2K HLA-A ACTR1A GDI1 TUBB3 SLC25A5 LSS MRPS22 RAB10 MRPS31 SNX12 PRPF6 TOP2A PTPN11 CZIB IPO7 MYH14 PSMB9 EIF4G1 EIF4B DAP3 RPLP1 NOP58 S100A11 HMGCS1 ARPC4 CNOT12 GFM1 KPNA4 RBM14 BAG3 ARFGAP1 RAN NCAPH SNX1 DHX30 NT5C1A RPL37 ANXA4 PPP1CB F3 DNAJC8 ACAT2 SH3BGRL3 HIBCH ANKFY1 DCXR GMFB UBTF LIG3 RTCA MRE11 MRPL44 G6PD TAPBP DYNLL1 MBOAT7 CKS1B ANKRD17 H1-10 TBL3 RPS28 SLC25A3 GPI EIF6 PPP2R5E GCLM HDGF CUL2 PDXK PRCP DYNLRB1 DDX46 PPID TBCA DDX5 RNASET2 GAPVD1 NUP54 RFC1 UBXN1 FHOD1 TBCD AK4 RBM28 ATP6V1G1 ARPC5 MAPRE1 ACSL3 MICOS13 HTATSF1 ATP5F1A MT-ATP6 RCC1 SRM CHMP4B CLPP CROCC ARHGEF1 ACTR3 NSFL1C CAVIN1 USP10 CTSB EIF3D TNPO3 CHD4 APRT CPNE1 DHCR24 ENAH PMVK RHOG PDCD10 HACD3 GALK1 COMT PTGES3 GLRX5 KRT8 RANBP2 POLD1 NNMT BAG2 STOML2 MRPL18 PCYOX1 SMARCC1 SPTAN1 CLINT1 NHLRC2 ACTN4 EPRS1 ECHS1 MDH1 GLRX ALDH1B1 PLOD3 MTFP1 STAT3 CTNNA1 PAFAH1B1 TBCB VARS1 NOB1 NAPG TRMT6 SMNDC1 LCP1 FDPS NUP35 DPH5 HSBP1 DNAJB4 NFIC MRPS5 VRK1 DDX39B PA2G4 RRP12 DLAT HDLBP RABIF AP1G1 BPNT1 SERPINB1 TIMM44 RHOT2 CDK1 PPP1CC DR1 PRDX4 LEMD2 TUBB MRI1 NT5E TOMM34 DEK SERPINB6 NUCB1 SGTA SRSF7 SH3GL1 EIF5A RCC2 DLD ITGAV ADSS2 DDOST PPP2R1A NLN PPP1R12A RNF114 TRIM28 WDR82 ATAD3A OXCT1 NASP XPOT EIF3I PAGE5 PLCE1 SCAMP3 PAIP1 NDUFA8 PAK2 SAMHD1 PDIA6 ENO3 POLDIP3 HSPA4L NEFM ESD HMBS RFC2 BLMH CCDC68 SUPT5H SOD2 KHSRP TAGLN POLR2C EEF1A1 NCBP1 ILF3 GTF2A1 PPIL1 PSMC1 POLR2H OGFR MPST PCBD1 ST13 AGPAT5 KPNA2 LMNB2 RPL37A EIF4G3 TIMMDC1 FLII AP1S2 B2M RPS20 RPS9 TMPO TMSB4X UFM1 CKB PDCD11 STIP1 PEF1 MCFD2 TXN CYB5R3 PSME3 CCAR1 RAD23A CLNS1A MRPS35 VAMP3 CMAS EIF4G2 ERC1 ALDH2 PMPCB SLC25A10 SYMPK IPO5 H2AC21 ITPA SRSF9 NUMA1 GOLGA4 EPB41L2 NUP37 TRIP10 CSTF3 ACP1 CCDC6 TIPRL TUBA1C RAB2A SQOR HTRA2 NFKBIE SPART RBM10 SKP1 ALKBH5 PSMD5 ATP6V1B2 OLA1 CTPS1 TSR1 CLTA MYH9 KRT18 SEC24C FAM120A DRG1 RPL36AL RAB6A AGPS UAP1 CAT PRXL2A ABCF2 CCNY MRPS18B EIF3K PSAP EDF1 YWHAG PES1 PRPF8 PSMD2 NXN MYL6 F7 UQCRC1 RPAP3 SRPK1 NUP98 TRIP6 HSD17B7 LGALS1 FKBP4 SNRNP70 DPM1 DHRS7B HSPBP1 TXNDC17 SEPTIN2 HNRNPA0 CTNNB1 NPM1 MRPL54 PRPSAP1 ASPSCR1 COX5A SNRPD3 IDH3B ATP5PD FAM50A GYS1 SEC31A GYG1 SEC23IP FAHD1 TTLL12 ACOX1 SKIC8 HNRNPM SDCBP SEC63 EMG1 THEM6 TRA2B GNAS RPL27A STON2 TPM1 TXNDC12 REXO2 NDUFA5 RPLP0 DEGS1 IQGAP1 MRPL1 UNC45A GOLGA2 OVCA2 IARS1 TLN1 HNRNPA3 ARF5 CUL1 ITGA5 PTMA RPS19 MRPL49 RCN2 PDE12 GOT1 NOC3L GTF2I ERP29 TGM2 KHDRBS1 HK1 PSMD12 HMGB3 SF3B2 PLEC CCAR2 PEPD SF3A1 EPHX1 FKBP2 FAH RAB11B DHRS7 EFL1 OXSR1 IMPA1 OGDH ZC3H4 ASNS DLST MESD MTPAP ARPC5L PPA2 NANS ELAC2 XRN2 SARS1 SUPT16H RPL17 SPC24 AQR SRP9 MVB12A PTGES2 ADISSP PDLIM4 FAU RPL8 SRSF11 TP53I3 EIF3L NSF TSFM EHD4 MTCH2 RTF1 STRAP S100A4 EIF2B5 RBBP4 EIF5B RNASEH2C ACTR2 BCAT1 RPS16 KPNB1 SLC16A3 TWF1 RPL23 SF3A2 TRIP13 ATP5PO MAP2K2 ENO2 EIF3H MYBBP1A SSRP1 TRIM25 GSTM3 ACO2 NELFA DNAJC17 SRSF1 RPL11 FBL FAM3C RPL35 EIF2AK2 RPF2 KTN1 TSLIG3A ERAP1 VAMP8 GTF2E1 CD59 AUP1 TFG ETHE1 WDR43 PLOD2 SCAMP2 ZNF185 XPO1 ARHGAP1 RPL7L1 STAMBP GPX8 DRG2 MTPN NIFK SORD HSD17B4 CCT4 HNRNPDL OGA IDH2 CTNNBL1 SNRNP40 CYB5B RAVER1 ALG5 MAGED2 CCT7 PRDX2 CLIC4 MRPL11 STT3B UBE2S PLS1 ALDOC NME2 SMARCE1 SEC24D NSDHL GLO1 EIF3A GSDMD GPC1 PSMD11 TPT1 SSR4 POTEF NME1 PFN1 PDLIM5 SNX2 XPO5 TOR1AIP2 TUFM RAP2B SCRN1 PSMB3 RPL36 CCDC86 FEN1 EIF3M DDX42 GLOD4 PSMF1 H2AX AARS1 PDHB FUBP3 DNAJC7 RRM2 CBX5 MYG1 MCM7 LDHA DIS3 DERL1 OAT METAP2 PGP SMC4 PSMA6 PCBP2 ETF1 RPS27A DBI ADAR TK1 DYNC1H1 RARS1 DBT ETFB TES APOBEC3C POR ERP44 CLTC CFL1 LASP1 EXOSC9 GBP1 ATP5PB CNN3 TIMM50 LDLR CAPG DDAH1 MAP4 GHITM PSMB1 CTTN PPP1R14B SNX3 LYPLA2 UTP18 RANBP1 CDC37 RPS15A NUBP1 FSCN1 JMJD6 AKR1B1 PSMD14 CSDE1 PSMA7 PRMT5 GSS PRPF31 HM13 CHLSN SPTLC1 ANP32E PFDN4 VKORC1 PRKCA HAS1 NUP50 NDUFS7 SNRPB2 TUBB2A MEAK7 RNPS1 TXNRD3 TTC1 DIAPH3 CARS1 MEMO1 DFFA REEP5 MYL9 ZPR1 PPIE AHSG NKX2-2 PCYT2 FLNC MKI67 YWHAH RAB21 ATP5MK MBD3 RBM4 SRSF6 TUBB8 SEC24A XRCC5 LMNB1 EIF4A2 MYO1B RPL30 ATIC RPL18 LRRC40 OTUB1 ARF4 CCDC43 TMEM214 UQCRQ PABPC4 PPM1G WDR75 HNRNPU LARS1 GRHPR BOP1 RBM39 ABCD3 HADH DAZAP1 ARHGEF28 GFPT1 PTRH2 NDRG1 ASPH EMD NUCB2 SLIRP GGCT
